Gene lists read by software from the paper's tables and supplementary files (Rummagene). Names were converted to human gene symbols, whatever the organism studied; row order is not kept.

Genes (40): PTPN1, RET, CSF3R, FGF13, LCK, PIK3CD, ERBB2, MAPK1, MST1R, SOS1, PDGFRA, UBB, PIK3R1, FN1, KRAS, TXK, HSP90AA1, RPS15, WNT2B, RPL6, SOCS3, ETF1, PTPN11, EEF1D, PTK2, ERBB3, PHGDH, KRT18, SOCS1, MAPK14, WT1, SRC, EGFR, CCND1, RPS9, TLR6, JAG1, ERBB4, SOX2, RPL22
Column: fimmu-15-1285785.nxml-Table_3-Source

Genes (21): ERBB3, LCK, KRT18, PHGDH, WNT2B, FN1, WT1, SOCS3, GRB2, CSF3R, PTK2, SOCS1, EGFR, ERBB2, PIK3R1, PIK3CD, TLR6, RET, SOX2, ERBB4, JAG1
Column: fimmu-15-1285785.nxml-Table_4-Gene_LIST

Genes (860): CEL, AREL1, PMVK, ARFGEF1, KIAA0753, GARS1, PTPN12, CDK2AP2, CPN1, MTHFD1L, MYO5A, SRY, PPP1R15A, CD22, PPP3R2, ATP6AP1, RGS13, EEA1, CHST5, GFRA1, RBM12, SNRNP70, COTL1, AK5, PANX1, PDE4B, APAF1, SNCAIP, TYR, ABCB9, PTGS2, RIPOR2, TACSTD2, KCNA5, ORC4, TNFSF15, HOXB7, IDH2, EXOSC8, SFRP4, ELF4, HCFC2, NEDD4, MED24, TIMM13, HYAL2, FUCA2, IRAK1, BTC, SSTR4, RAB3IL1, ZNF69, TSPAN16, SLC2A8, SGSM3, NFATC1, ZHX1, SH2D3A, P2RY4, HAPLN1, ATP11B, POLR2F, SLC16A2, BTF3, LRP6, BACH1, IRAK3, EIF2B5, NFIX, TEAD1, SSPN, PLA2G4C, DIO2, TRAPPC2B, PSPN, HINT1, YIPF3, GPR82, CSRP1, STATH, HTR2B, TSC22D2, FFAR2, HTR6, TFPT, ZKSCAN8, DDAH1, PTPRR, MGMT, BLVRB, NUDT2, CBX6, OAS3, VDAC1, POLQ, USP24, PCLO, RBBP4, UAP1, SPAM1, GPN1, PTPRC, ARHGAP1, GUK1, VAPA, TRDN, CHN2, IBTK, TRIM66, BID, GOLGA2, CTRC, ZFY, CALCA, MCM7, PLA2G2A, GSK3A, ADAM15, HBQ1, HRAS, TMEM63A, CNNM3, PLIN3, MT-ND5, ALDH1A3, HOXA9, TM4SF5, ATP2A3, DPF3, PDE6C, SDF2L1, UBE2V2, IL18R1, SLC18A1, MAP2K3, HERC1, WNT3, TLR6, IGFBP2, UTS2R, UBAP2L, SEPTIN1, IL17C, MAPK8IP1, RBM5, DUSP7, FBXO10, H1-5, PHACTR2, RNASET2, PDE10A, F8, TPD52, PIGA, CACNA1C, NDUFS5, CDC27, MT1G, VAV3, BICRA, PIK3CB, EIF2B2, PSD, SLC6A8, NDC80, FABP6, SERPINB1, SPRR2B, PDSS1, EGF, TNFRSF6B, RASSF7, SNRPB2, METAP2, SIX6, AKAP12, LGALS13, TLE4, ATP1B1, PHLDA1, GLP2R, RHOD, MEFV, CDC5L, TPTE, FJX1, CASP3, SENP1, NRGN, SRRM1, INCENP, GPR68, FAM168A, GNG10, LDLRAP1, SLC2A2, NCOA1, PDGFA, ZZZ3, POLB, BYSL, BET1, RPL27A, MTCH2, RANBP6, KDM4A, FN1, S100A2, GPR19, CDH9, DKK3, TYK2, OPRD1, FBXL7, RPL22, RPS14, PITPNC1, MKNK2, KLK5, USP7, MID1, LGALSL, RASL10A, ACYP1, SEMA3A, DSC1, RBPMS, SETD1B, ZWINT, ZBTB33, BIN1, KRT6B, CR2, KCNJ13, MAP4K1, WDR45, NTSR2, PLD3, FANCG, AHR, CEP350, GRID1, SLC25A12, SRP54, CCR4, CHD1, PRKD3, DMTF1, GZMH, ADRA2C, GP1BB, EIF4EBP1, LAMP5, CFHR2, ZNF157, BGN, CEACAM6, CRYGB, CACNB2, CASP1, IDH3B, LAMB1, MGAT4B, HLA-DOB, LLGL2, GNAI3, PYGL, CTDP1, H2AX, GAS2, DCK, GABRD, HLTF, SYT7, MALT1, SERPING1, NUBP1, ACSL3, CYP3A4, RGS2, TGM3, RNF103, ADAMTS13, B3GAT1, LPL, SLC25A20, OPRL1, CSNK1A1, LGI1, SLC9A8, FOXO3B, AKAP7, DDX39B, ARHGEF12, CNBP, EMILIN1, MS4A3, SDHA, CILK1, PLA2G15, DEDD, KCNK3, EIF4A3, AKR1C2, DLX2, BHLHE22, CDC25B, PSAP, LCMT2, EFNA2, SETBP1, RBP4, LRRC32, PLPP3, HTR4, SMARCA2, NAPG, MMP7, SERPINA7, DNAJA3, PPAT, SNAP91, SSB, HHLA1, FHL3, C4BPB, TELO2, SLC10A3, ORC2, SDF2, DOCK3, GPR45, PDS5A, RGL2, FSHB, F2RL2, CRISP3, MAP2, RAB13, AANAT, CA9, SLC6A3, ICAM4, CSF2RA, SRP9, USP4, SGCG, WASF2, MOK, DDX11, MGAT1, SLCO1B1, EIF4EBP3, PLA2G6, ETV5, PXMP4, G6PD, MDC1, TBC1D12, ADCY3, BOP1, IL13RA1, ADD2, GOLGB1, SALL1, CUX1, C22orf31, PSIP1, MDFIC, CHSY1, BTD, WNT11, CEBPG, CSNK2A2, DSG2, TACR3, SNUPN, SLC25A17, CYP4F2, RPS6KC1, CALD1, HOXD11, MTMR2, FNTA, SNX12, ABT1, OPLAH, PPP6C, ECM1, KHDRBS3, ARIH1, RPL36, ETS2, THBS4, MRPL3, MXD1, ALG3, CNNM4, DIS3, HLA-DRB4, PDE4C, SF3A2, PGM3, ACTL7B, SLC29A2, NPHP3, KDM6A, EDA, ELK3, RABGGTA, NOMO1, OLFML2B, STAC, RRAS2, ADA, ZNF45, EEF1A2, ARPC3, PHF2, CLUH, ADAM19, CAPZA1, GOLGA8A, NTRK2, SYNGR2, WNT2B, MFGE8, SOCS5, FAM50B, SLC6A2, UNC5C, BACE2, PRB4, SURF2, NSG1, RHO, PSMD4, MED13, SLK, PDE3B, SEMA7A, CBR1, MT-ND2, H1-3, CDC14B, LRRFIP2, KCNJ8, SCGN, EPB41L2, REG1B, OR2F1, ACAP2, CDH1, CEP57, GAGE12F, IL17RA, CCDC85B, ARID4A, HAND2, PLA2G5, SLC19A1, GBP2, ARR3, STX1A, KHK, HLA-A, PPP1R14B, SACM1L, LTA4H, CCL5, CACFD1, TRIM31, ANXA4, ALDOB, FCER1A, HRK, CDH10, TANK, ZBTB18, CISH, SORBS1, ANXA6, JAG1, ADH6, ECI1, ARMCX2, DHRS2, ST13, INSRR, CRABP2, MAGEB1, PCBP1, CXADR, SOAT1, PDCD10, EHD2, RAD52, HLA-DQB2, ELAVL1, GPR21, HIRA, FAM114A2, MCRS1, TPST1, TATDN2, PHYHIP, HRC, PSMA3, GJA1, PCYT1A, PARS2, BRAP, PSME4, KRT83, SLC39A1, ATP4A, EIF3B, TAF12, PMEL, BTN3A2, TONSL, PHOX2A, TRIB2, ALAD, CDC16, SEPTIN6, CCL3L1, GAGE2A, GNG5, BAX, SYT4, ETV2, PRSS8, WSCD2, IDI1, PLA2G1B, EPB41L1, TAPBP, MITF, FABP4, TMEM97, RBM7, NOL4, CELSR3, PLCG1, DLG4, FLT3LG, GCDH, WNT10B, CBLC, ABCD2, SERPINB3, ADRA1A, GNMT, PDE6G, LMO1, ADARB2, SARDH, TBC1D22A, CIDEB, CACNA1A, TINAG, PLEKHA6, CORO1C, SVIL, EDEM1, H4C11, BCKDHA, MPHOSPH6, CCR10, ALDH9A1, TNFAIP8, SHH, B4GALT2, NR1H2, RPS2, NPAP1, ADD3, HOXD13, SH3YL1, API5, COL14A1, TACC1, PLAG1, GABRA4, SNAI2, GRIA4, RHOBTB2, UBOX5, POLE2, EN2, FGF5, HLA-DPB1, PDE7B, LOXL1, ENTPD1, OR2C1, TTI1, SLC4A1AP, RPS24, CFD, FGFR3, TSFM, RAB21, SCN2A, EEF1D, EZR, IQCB1, FUT5, CDKN2B, ZNF140, DEFA6, RBPJ, RELA, INTS7, ENDOD1, GPR160, SATB1, ZNF443, PRKCG, TBX19, CNOT8, JCHAIN, MAGED1, SURF6, HBZ, SLC6A7, SPART, SLC12A6, KLF11, NXF1, KIFAP3, UQCRH, CRYBA4, H2BC6, SOS2, PRKAG1, TAF9, HDC, LILRB5, RGS17, FOXP1, GYG1, HLA-DOA, EIF2AK3, KAT6B, UBXN4, CTNNB1, LY6E, HOXA5, BCL2L13, KRT1, GFI1B, SSR3, RPH3AL, KIR3DL1, HMGCS2, KLF6, TAF1C, CHST4, CCL3L3, P2RX6, SPAG4, CCND2, CREM, PROC, LHX1, LUM, FSTL3, INPPL1, UBE4A, NR6A1, PELP1, COPB1, EDC4, FARP1, ADAM17, GMFB, DGKQ, TUBA3C, SUV39H1, KCTD2, OR2V1, NPR2, SEC23B, MCHR1, RER1, CBS, LOXL2, GABRR2, IFI6, TNPO1, HDAC5, MIP, CYP27A1, GDA, LRCH1, ARHGAP35, KIAA0513, XPNPEP1, EPHB1, KIAA0040, TSPAN32, DHFR, THRA, MTHFS, TRIM22, UMOD, AKR1C1, DCTN2, ATF6, SLC4A7, KCNIP2, NAT9, MIPEP, PSMB2, CALB1, CELSR2, KAT6A, GIPC1, SPATS2L, AVPR1A, ZNF7, TLE5, SOX2, ALPG, BPNT1, ENTPD3, RPS29, SAT1, ZBTB40, ADAM2, EIF3D, PRKG2, SF3A1, SRSF4, ABCC5, ATR, RHOQ, BAG5, EPS15, ERCC1, LSS, ECT2, IL6ST, SMR3B, RGS1, TNIP1, HSPA1B, GBF1, PKDREJ, BHLHE40, CACNB3, TAL1, GRM7, TNC, HEYL, HNF4G, ECHS1, MC2R, HSD17B10, ACAD8, GABRA6, SNURF, KRT8, F7, GDF11, PTH, CABP1, HMGB3, NAA80, SPR, TAP1, EBF1, EPRS1, PES1, MC4R, SLC13A4, APLP2, LMO2, RAE1, YBX1, LRP12, HPCAL1, GMEB1, AADAC, CA8, CYP27B1, PLD2, SNX2, MAP6, VNN2, HMGN2, KLK7, ADH1B, TFAP2B, DPM2, HSPA5, SYPL1, OGN, ZNF35, FLT1, LTB, SLC25A14, C2CD2L, COL16A1, GJA8, RUNDC3A, DOK1, NFRKB, VCAN, RNMT, MDN1, TBP, CD34, P2RX5, YWHAB, FBLN1, HMGN1, SPINT3, FGF10, SCN10A, HCK, NFKBIL1, RLN2, MTA2, AKAP8L, SLC7A4, TMCC2, ADCYAP1R1, RPS16, TRUB2, CD40LG, SDHB, PAH, SMARCA4, ADM, COG1, DTNA, GNG7, P2RX2, TARBP1, AIF1, ANOS1, PTCD1, SV2B, CA1, RPS15, IL3, PPP3CC, ALOX15, ZNF133, HLA-DRB5, PTGIS, GRID2, FAM184B, TWF1, PBX3, GRIN2B, MLF2
Column: DataSheet_1.xlsx-DEG_Typ_Vietnam__up-Gene_Symbol

Genes (1235): SFTPD, NME7, ERLIN1, PIP4K2A, SEMA4F, ZNF285, TCF7, AVIL, COX7A2L, DGAT1, HTN1, ENDOU, OS9, MAP3K3, ADCY7, PFDN2, DSE, ORC3, PPP3R1, PYGO1, PRM2, CORO1A, BBS9, S100A8, PTGER2, PAK1, ATP1B3, SLC6A13, CELF1, TBX5, DDR1, HOXB4, SERGEF, FNDC3A, TTR, FKBP1A, TRIM37, TLN1, RTCA, IL12A, JAK2, FRMD4B, H1-1, VPS72, SREBF2, KCNE2, MPZL2, TNK2, BDKRB2, ALK, AKAP1, AMY1C, BLM, OR7E24, PSME2, SOX15, ZBTB35, KRT7, SCN8A, RAD9A, DAB1, UGT2B11, SERPIND1, KIN, TRPM2, FRS3, NRDC, RAB11FIP3, AMPD3, TECPR1, CCN1, CHRNB2, EIF4E, DNAJC2, RAB33A, IL32, SPEG, TRHDE, ADSS2, DIAPH2, BST1, ACIN1, GDF2, POLRMT, MT2A, FASTKD4, ALOX15B, ZNF217, CCT2, PFDN5, TSPAN6, CHRNB4, MMP16, IL2RB, TARBP2, RND2, SHOX, KLRD1, RNF8, SIX2, FGL2, CLU, PSMD5, GGA3, IFITM2, ADAMTS5, HS3ST1, SMG6, MTR, MAPRE2, SPCS2, KLRC2, TCF25, CAMK2B, PER2, CHRNA2, C5AR2, SMNDC1, ARHGAP6, NDUFA3, TBXA2R, SNX15, RPS6KA5, RUBCN, MANF, MT-ND1, KLHL21, NPAS2, OR5D3, KRT81, WARS1, KCNF1, ITGA2, NFU1, CHST1, P2RY1, SNF8, MT-ND4L, GRK3, SPINT2, BMPR1B, ATP1A1, GTPBP6, RPS3, IFNA4, DAP3, NUMB, NPY4R, ACOX2, RBM39, SKP2, ASIP, WWP2, NXT1, KCNJ12, FSCN3, CLEC4E, PTDSS1, PIK3CD, SPI1, CRLF1, VPS4B, NPRL2, PKP3, MAGI2, PMP22, GNA14, CACYBP, PDHX, PRIM1, ALG6, RIPK1, SSX2, LRIT1, MLLT11, PCSK7, ITGAM, DCPS, MRPS31, GAP43, TNFRSF25, TMBIM6, BIRC5, RPL7, GSTO1, PPIP5K2, CUL9, TGFB1, LDHB, COA3, APOBEC3B, UQCRC1, CNPY3, DPYD, PLA2G10, LATS2, SLC2A1, FARSA, NACA, TSHZ1, MXD4, ZRSR2, CDA, ZNF460, BABAM2, CNPPD1, CNTF, P2RX4, GBX1, COL8A2, COPS8, SLC8A3, CCN2, OR10A3, COL9A3, STRN3, CKAP5, ESR2, ARF6, USP10, NRP2, DNAJC7, BACE1, PITX1, PPP1CA, MAGEA8, SERPINE2, QKI, MNDA, FEZ1, AOC2, ZNF202, APBB1, KCNAB2, ITPR2, KCNJ3, NARS1, CLEC3B, OPTC, NLGN4Y, SLC22A6, SMPDL3B, RMP64, IL7R, TFAM, AP5Z1, CDK16, ARSG, ERBB3, ELF1, LGMN, PRSS50, PPP1R13B, CXCR6, GLDC, PHGDH, OR5K1, KAT7, CD44, EPHA7, RPS6KA4, COX17, CDH20, EIF3C, MT-ND6, NDP, ASTE1, ATP1B4, ABCA6, EEF2, APOB, LAMTOR5, LRIG1, STIP1, NCF2, GPR176, SLC29A1, MGAT3, FGF3, NFYB, TNFRSF10B, TFR2, PUDP, AGPAT1, ARF1, EWSR1, POLG2, LTF, PPIB, ZNF112, CCNE1, EVI2A, ENO1, TPSAB1, FBXL4, CENPI, SMARCA5, EDN3, SYNCRIP, TNFRSF21, CD58, ATP1B2, LAIR2, KLK2, NRG3, KIAA0586, PPIP5K1, TRPC1, BLTP3B, SCARF1, BCL10, MTNR1B, AIRE, SREBF1, NOAZFP, UPK3A, CLN5, F2RL3, PRICKLE3, ITGAV, MSH4, STX2, TXN2, RTN1, PTTG1IP, GAMT, GNA12, ITGA1, APOL2, PRDX2, GLRX3, ROCK2, ZNF324, PSMA6, DGCR2, PNLIP, CUX2, OXT, PRKACA, PRB1, FOSL2, PRSS1, DIRAS3, GORASP2, SH2B2, PPEF2, GRIK3, CAMKK2, PTGDR, TLR5, TSPOAP1, RPL8, LGALS9, MRAS, PROCR, PEBP1, ESD, SIX3, TK1, OBP2A, HBP1, MFAP3L, NRXN1, HSPA6, NDUFB7, RGS6, SCRG1, URB2, ABI3BP, IMPA2, CMTR1, PTPN1, EDN2, TTF2, CLN3, SCAMP1, OR1F1, INHBA, RNF44, PRPF3, SLC24A1, BRAF, CASC3, PACS2, NPFFR2, RRAGA, UBA1, ARVCF, GM2A, PPP2R1A, ACTL7A, PCDHGA8, PTPRG, PRNP, PIK3C2A, KCNQ4, SERPINA1, TG, VCL, CORO2A, ZNF70, SCT, IMMT, ZNF26, MT-ND4, STAM2, EPHA2, CHRM2, SMAD3, CLCN4, SIRPB1, PTTG1, TFPI2, SPAG5, ABHD12, UBE2G2, CCL16, SMG7, ADD1, ASMT, PHLPP1, BNIP3, MYH11, EFCAB14, ARHGAP11A, GSTM4, MTHFR, GSTM2, OMG, BDH1, NR2F2, EPHA4, CSF3R, PPFIA1, NQO1, ZNF148, ZNF234, SEC61B, PRSS23, HOXC12, LMNB1, PDE1C, ZC3H13, KATNB1, GRSF1, PYGM, COLQ, TOP2B, MYH6, RPS28, COL1A2, ILF3, SF3A3, MYH3, CIC, HMG20A, CETN1, ENAM, GFER, GOLIM4, MYOM1, PDXDC1, DECR2, UBE3A, KCNA6, ATP5MC3, DDX19B, NKX2-1, AATF, CLNS1A, CCL21, GALNT5, TSN, BMS1, MYO16, TRIM16, GP5, TKT, PREPL, STAG3, DDN, GMPR, FAM162A, DRG1, USP39, HERC4, BCAS2, GPR17, PTPA, TPT1, SLC13A2, DLX5, DLL3, SLC8A1, HEXA, CDC25C, PIK3R1, CPNE1, ATP5PD, TMED10, BLCAP, AP2A2, PCDHGB4, OR1L3, MAP7, RGN, NECTIN2, DOCK4, EPM2A, GLE1, DLGAP5, LAD1, RPL39, GAK, KCNG2, PPARGC1A, WNT8A, ZMYM4, EHHADH, RPP30, NUDT1, ZBTB6, AKR1B1, RPS25, CREBL2, SLC14A2, MGAT5, TIPARP, TPD52L2, RARRES2, MRPL12, CCT3, RBMXL2, ZP1, CD209, ARPC1A, TCF21, CPSF4, SEMA3E, PKNOX1, ANAPC4, ADAP1, BEST1, ORC1, CLPTM1, AFF3, SRGN, NPBWR1, PPIH, HOXB5, PPFIA4, IL33R, GABRG1, KNG1, MYO5B, VPS13A, ITGAE, MAGEA1, FRY, KIF25, GCNT3, PRIM2, ECD, SOCS1, EGFR, APOH, LDB2, ODC1, THRSP, CHRD, ALDH1A1, GRIK5, KPNA3, GPM6B, USF1, RUNX3, RTKN, ZNF17, NOS3, UCK2, UTS2, NHLH1, LTA, SLC24A2, CLTA, GBP3, SSX1, RPL23, MAPK6, THRAP3, RAD51D, KCNA1, TMPRSS2, RASA2, RECK, UBA7, ALAS1, PLSCR1, TPP1, ARG2, PPOX, KIF1C, RIMS2, FASTKD2, FGR, ENTPD5, TNFAIP6, LFNG, H2BC21, MYC, LECT2, ATOX1, DRAP1, CTF1, NAT8, LDLR, DNAAF11, WDR6, ABCA2, CLDN10, RRM2, APOD, MGRN1, RNF144A, CEACAM8, CCT8, NDUFB6, CTBP2, FLII, VDAC3, CCPG1, F11, RNGTT, CCND1, FADS3, ICOS, EIF1B, SH3BGR, CELF2, ZSCAN21, GALNT3, ATF2, TOR1AIP1, RPSA, IL5, YKT6, MADCAM1, MED6, CDH17, PIGK, HAAO, SORBS3, PPP2R2C, NEU3, KEL, PLCB4, TBXAS1, TRAPPC2, NR3C1, EXPH5, KIR3DS1, ABCB11, LMO4, SLC22A7, GCLM, GTF2I, FKBP9, CFDP1, UBD, TLR1, XRCC4, BCL2L2, RAB11A, PGC, ARF3, SMARCC2, CARD10, BATF, CYB561, ZNF134, BMP7, SGSM2, SETD1A, SCD, FBXO22, KLHDC10, HAS3, NPC2, APEX2, CFP, PSD4, GPR132, CCR1, NUP50, GCFC2, SEC16A, KRT82, VNN1, WIPF1, CRAT, CLUL1, NDOR1, ZFP30, CD1B, FARP2, XRCC2, TNFSF13B, VPS26C, TRAF2, EPB41L3, PTH1R, AHCYL1, ENPEP, IL19, SNRNP35, PNPLA6, TAT, KPNA2, CXCL2, VPS26A, NTNG1, APOC3, KCNE4, EML1, STT3A, APOC2, ITSN1, HOXB9, CCL3, ATG2A, YBX3, FES, LAMC2, TRAF3IP2, TXNRD1, PKP4, PLEKHG3, IL1RAP, IGLL1, PKIA, MACF1, CERS2, CXXC1, ANXA1, RPL26, BPY2, PSTPIP2, F13A1, SCARB1, DOC2B, KCNC4, CFL2, PSG11, SRD5A2, THRB, ITPR1, LYVE1, GPSM2, PPFIBP1, CDC20, BLOC1S6, NGFR, ZNF19, DACH1, PTPN11, PTCH1, PEX11B, LPAR1, GRINA, SLITRK3, MMP14, HPSE, SERPINB2, AQP3, UBP1, SHBG, ITGA9, RTL8C, NXPH4, POU2F2, FBLN2, MUSK, TXNL1, TFF2, PKN1, KDM2A, GSTM5, RXRA, CYBB, LIMCH1, NCOA2, SCGB1D2, DDX18, TNFRSF14, FCGR1A, IMPDH1, CUL7, ZNF174, CHERP, ERBB2, CHD2, LMTK2, ART4, LILRA3, MAST1, PDK4, EIF3H, POR, RFPL3, ADH1A, DOCK9, SMPD2, EIF2AK1, GEMIN2, N4BP2L2, PTBP1, CTRL, PRL, ITPA, TSPYL1, CRYBB3, HDAC3, KRT3, SOCS3, CD80, CLP1, FOXH1, RPLP1, ARIH2, TNFSF13, PLCB1, KATNIP, CTSB, PDHB, KCNMB2, SLA, NMB, CDK2, SECTM1, REM1, GPKOW, EEF2K, ARHGDIB, AP1B1, PNN, PLEK, PRCC, MYL4, IGSF1, MTRR, FAM193A, HOXD8, CELF3, F2, GPR78, PRMT1, ANPEP, MARF1, TGM4, OR12D1, GJC1, MYL1, DHRS4, SLC17A1, SCMH1, CYP2A13, TTC1, RPLP0, ZNF345, MAGEA2, DGKA, PCNT, DIMT1, WAS, MMRN1, RAD51AP1, THBS1, MYCBP, SOX5, SERPINA5, NDUFA8, PDGFRA, BCL2L11, KRT18, RUNX1, ARHGEF16, ARL2, RPL23A, TXNDC9, CYP17A1, GATD3, CFTR, RCOR1, LARS2, SLC3A2, PROZ, LAT2, TLR2, SEMG1, RUFY3, HSD3B2, FLNA, HAX1, TIMM10B, LBR, ZNF268, TLR3, DPM1, TMEM121B, PSEN1, CTNND2, RYR1, JAG2, CXCL13, ACAD9, F3, BUB3, TNF, AQP8, CLCNKA, GLRA1, KIF5A, LIMD1, LRPAP1, AKR1A1, CSDE1, BCLAF1, AMY1B, GAS7, AQP6, MT1B, SSTR1, SPINK2, MAGED2, MAST3, TCAP, OR1C1, RAP1B, KCNJ14, ADAMTSL2, NUMA1, TUBGCP4, IL10RA, PTMA, RPS6KA3, KCNE1, USF2, MKLN1, SDCCAG8, HOXD3, ZNF275, ZP2, USP34, IQSEC2, DGCR6, RPS20, CEP135, SEC61G, EPO, AP3D1, JMJD7-PLA2G4B, MAGEA6, ZNF132, ARMC8, SPN, LLGL1, TAF1B, SRI, ANGPT1, HSP90AB1, WNT7B, THBD, CSTB, NFIB, P2RY11, CIAO1, KRT15, MYBPC2, CAMP, VCP, ALG5, KCNJ16, PPP1R10, CCL27, DHX34, KCNJ4, UGT8, MAB21L2, MCAM, BIRC2, ZNF365, MT-CO3, PVALB, FAXDC2, MYBL1, CDH18, TBKBP1, UBE2E2, GRB2, ZC3H7A, BRSK2, FGF6, DRD5, VIPR2, RNASE6, DNAH5, PROKR1, APEX1, RPL7A, POLA1, BIRC3, LY96, FAM216A, TINF2, IMPG1, MATCAP2, PAN2, CSTF3, MEOX1, UGT2B15, PPM1D, PPP1CB, NEMP1, ZNF646, MST1R, HTATSF1, ZNF200, CPSF1, GUCA1A, CBR3, SEC14L5, NR2E1, DPYSL4, PAICS, UTF1, HMGXB4, TRIM3, ABL2, B3GAT3, TIAM1, PLAAT4, ALDOC, CELA3A, ERP44, TRAPPC3, TAF5, AMPD1, NARF, ARL5A, CBFA2T3, NUPR1, SRPK1, TRIP10, RPA4, KCNH2, MAP3K14, VAMP7, IL5RA, MS4A2, GIMAP2, TEP1, LIPA, LCK, SLC16A3, KRT5, MYH1, MINPP1, HLA-G, H2BC8, DENND3, POLD2, SPINK1, PDLIM1, PDK3, KCNN3, SPOCK1, LAMA2, ZAN, LIMK2, CYP2B6, ALKBH1, GC, SRSF11, SRF, AFG3L2, TIMP2, EIF3E, AP3B1, HTT, SCGB1D1, POLD3, ST14, MSMB, PPP1R11, CCL25, PEG10, CD160, IRF5, DIO1, MFN2, VPS33B, TNFAIP3, CACNA1I, TCF19, LTN1, HLA-E, NUCB2, OR1D5, ANAPC2, SLC27A4, HAPSTR1, TRIP6, MT-CYB, HIGD1A, SLC30A9, PRPSAP2, DOLK, NEU2, NPTX1, UGT2B10, PRPF19, IL4, ZBTB24, TRIM13, PKN2, NSMAF, BAZ1B, ARHGEF17, XPO1, RAB40B, AMY2B, F5, PCDHB5, FHIT, LILRA4, PODXL, SLC25A6, ZNF43, HNRNPC, AP4B1, ZNF266, DEPP1, PPP1R7, AQP4, PTPRD, DEGS1, PDE7A, MRPS27, NODAL, SACS, YWHAG, CST4, GLS2, GAPDHS, HSPA4L, ZNF638, UBE2A, FAM20B, FCGR2A, TCEA3, TBK1, H2AC6, C1S, TMCC1, GTF2A1L, ATP11A, CNKSR1, SLC7A7, HSD17B4, TLK2, DOP1A, RRP7A, ACOX3, ACSL6, AMY2A, GAGE12G, SNX13, SEC31B, CNGA1, PGRMC2, UGCG, CYFIP1, TSC2, ZNF121, ADCYAP1, AZU1, GRIN1, FAM149A, SYP, KARS1, S100A5, MAGEA10, DLX1, GNA13, SLC9A3, FANCA, EHBP1, LSM1, YES1, ITGB3BP, TBX2, MTSS1, ATP5MJ, URB1, SNAPC5, HTN3, MRPL33, LPIN2, DLX4, GRIN2C, GLRA3, UBE2C, TMSB4X, ITIH4, TBCB, CRY2, UBTF, SRSF7, KCNK6, TROAP, WDR5, UGT2A1, OR4E1, CSTA, FOXF2, TFAP2C, CUL4A, SCAF8, E2F4, NDUFA7, CAVIN2, UBC, CACNA1G, CAPN7, MPZ
Column: DataSheet_1.xlsx-DEG_Typ_Vietnam__down-Gene_Symbol

Paper: PMC10906661 (part 1 of 2)
